Paper: PMC5780426 (part 3 of 3)
Gene lists read by software from the paper's tables and supplementary files (Rummagene). Names were converted to human gene symbols, whatever the organism studied; row order is not kept.

Column: 41598_2018_19581_MOESM3_ESM.xlsx-Sheet1-hsa-mir-29a-3p
Caption: Supplementary File_Excel table 2
Genes (626): SOX12 ZSCAN25 POGLUT2 BACE1 VPS25 KCTD5 RNF13 AUNIP CLK2 CSPG4 CDC42 GSR ATRN NQO2 ZBTB34 JARID2 KLHL8 P3H1 TP53INP1 ELF2 PSD2 ATP1B1 MLLT11 KMT5C COL1A2 COMMD2 LAMA2 KLF4 PLSCR3 MORF4L1 NSD1 VPS37C AKT2 COL4A4 SESN1 CDCA4 ADAMTS19 GPR37 RNF150 DCX ZHX1 CTNND1 CLTC ARF5 ADA TCL1A RNF138 EML4 WDFY1 TRIB2 SLC9C1 MCL1 HERC4 G6PC1 SVEP1 SGMS2 FBRS GABRP PPM1D OXR1 GRIP1 FGD2 COL4A6 TAF5 ATP2B4 HMCN1 NASP GLIS3 CALU SMARCC1 WFDC3 ING3 KCNIP2 FZD4 DYNLT1 COL3A1 PARG PCDHA12 ST7L CENPK SGK1 FSTL1 PEX11G ATAD2B NAP1L3 CAMK1D RCOR1 MLF1 ZNF346 SLC39A9 MAT1A TLL1 BIRC2 ZNF614 RARB SLC5A8 TXNDC16 TFEB USP6NL KREMEN2 GSTA4 OSBP SERBP1 YY1 SLITRK1 EIF4E2 HDAC4 ZFP91 TPM1 ADAM12 ZFYVE26 SLC36A1 DIXDC1 MMAA ANKRD13C PDE7B PHETA2 RFLNB METAP2 ZNF28 STX17 DDX3Y ATP2B1 EIF2S2 FBN1 PCDH17 ABCB6 TPK1 MORF4L2 HNRNPUL1 COL5A2 WDR33 STC1 HSPG2 DDX46 NUDCD1 NREP YPEL2 COL21A1 UPK1B MLXIP SLC35B2 KIRREL1 PTPRK ARHGAP19 TGDS RHOBTB1 CRMP1 HBEGF TFEC JPT1 CREG1 INSIG1 MED12L BRINP2 SLC4A7 KCTD20 SMTNL2 KIAA1549 WBP1L CPS1 ADAMTS7 CUEDC1 OSBPL6 DIP2B BAHD1 PTP4A1 HMGCS2 HMGCR NAV2 TTC9 DNM3 FOXJ2 ERP44 WHR1 MYCN PCDHA4 NFIB DCP2 KBTBD8 SPTAN1 DNAJB11 ISG20L2 COL2A1 ARNT TLCD3B DSC2 GPATCH2 XPO4 C10orf67 CIDEC ACVR2A PPP4R3B CREM CCNJ LAMC2 PDGFRB PSMD7 UNC13B CLCN5 RTKN2 DICER1 SERPINB9 SEC24D FAM3C CALM3 DENND6A COX7A2L COL15A1 MLYCD HAS3 GNS TMEFF1 PALM2AKAP2 CDC42BPA RND3 IGF1 BKGD TBX21 RNASEL PALM ABI1 SHROOM2 AVPR1B NEXMIF SH3PXD2A FRAT2 MEGF6 SMS CTPS1 VASH1 PCDHA2 SREBF1 COL5A3 PDIK1L BCL11B YWHAE PCDHA10 ANGEL2 KCTD1 CEACAM1 ANKRD49 COL22A1 NAPB SNX4 GPATCH3 PRKAB2 DYM EXOSC10 AMOT WDR18 NPAS3 PPT1 PURG RIC1 CAMTA1 DUSP22 USP34 FANCE HOXA10 SESTD1 UBTF DSG3 TRIM37 JOSD1 LENG9 CCNI2 TFAP2C NFIA HMGCS1 IREB2 PPP1R15B MINAR1 SETDB1 MYL6 SLC30A3 DGKD CAMK2G XKR6 CPNE8 RGPD6 LIF LDLRAD4 CAPN6 YRDC HORMAD1 GID8 TMEM47 WDR26 DHRS2 LRCH1 ARK2C ZFP36L1 FBXW7 ROBO1 MEX3B PURA CNOT12 GPI PCGF3 RAP1GDS1 CEP68 MGAT4A CNR1 KLHL42 NUDT11 SS18L1 SLC6A14 NKRF OSBPL11 COL4A2 PCDHA6 MAFG MFAP3 NR3C1 ARVCF FNDC5 BIRC6 CORT AP1G1 ENPP2 ZNF282 JMY TP53INP2 DNMT3A RAD1 VPS36 NCOA4 CSNK1G1 SCHIP1 BCL11A HTR7 MAPKBP1 ARRDC4 ULBP2 GLIS2 SEMA4D ACTR10 PHC1 DNAJB7 DBT VANGL1 ICOS HTATIP2 SLC16A1 SLC31A1 MEST TET2 CLEC2D PCDHA13 TMEM169 COL5A1 NUP160 ATG9A PPARGC1A HAPSTR1 HMGN3 NKTR MRPS18C PLXNA1 SIRT1 ID1 PXYLP1 PDHX CEACAM6 WASF1 CDK2 AEN CPM VSIR LSM11 SIDT1 GAB1 PSMF1 TMEM65 PSME4 CLEC7A DCUN1D4 RAB40C WDR41 DIO2 LRP6 SPAST ELN RPS15A ETV4 USP29 AP3M1 MYOD1 ADAMTS18 POLL SAMD13 NEGR1 NRBP1 TMEM132A NAV3 NDST1 PRMT2 SHPRH ZKSCAN7 CHSY1 ATP5MC1 BCCIP ADAMTS9 ERN1 BACH2 CD40 HASPIN CHIC2 SNX11 PIK3R1 TMEM183A DNMT3B GRIA3 RIC8A BMF MXD1 PIK3R3 UMPS PXDN NFAT5 DDX3X PCDHAC1 EFNB3 CDC7 DOK4 ZNF468 LYSMD1 XKR4 RMND5A RFXAP ZKSCAN3 UBTD1 QKI CLCN2 NKAPD1 SP1 IHO1 COL6A3 MAPRE2 RGS1 ASPH DLG2 SIX5 PCDHA11 AKAP13 RLF LAMC1 ZBTB5 DEDD SGCB SUB1 YBX3 DAAM2 TPX2 COL4A5 KIF26A PPIC FBXW9 EFEMP1 PAIP2 SNIP1 HBP1 IMPACT IFNG LGALS8 CA2 CHFR PLP1 DGKH SNX24 REDIC1 USF3 PAN2 TSPAN14 COL4A1 ZFX COL4A3 TET3 MAP2K4 BRWD1 ARHGEF19 PDGFC EMSY MIDEAS FCRLA CCNT2 CX3CL1 KPNB1 FOS ABCE1 KMT5B ZNF396 SEC11A TRIM63 TRAF4 COL11A1 TUBB2A MRE11 RAB14 GCSH NRSN1 REV3L PPP1R13B TDG NAV1 FAM241A PPM1E BMP1 SMARCA2 CNOT8 FMO1 SERTAD4 IL33R PPP2CA ZCCHC17 SCN3B ZBTB40 SMPD3 HNF4G SH3GLB1 PEX5 PTEN NCOR2 HAPLN3 TIMM8B COL19A1 PTX3 TMPRSS3 ABHD4 RYBP USP42 MFAP2 COL7A1 XDH TTC14 TIMCC FAM13B CLDN1 REXO4 COL1A1 ADAMTS6 ZNF609 RIT1 ADAMTS17 BRWD3 KCTD15 TET1 TBC1D7 SLC16A14 ZNF37A FEM1B PMP22 STRN3 HIF3A ZDHHC5 COL24A1 RAPGEFL1 KLHDC3 NMI XKR7 SPRY1 FRAS1 EEFSEC RTL6 STX16 GPAM ARSB CCND2 ARRDC3 ZNF577 ELOVL4 MMP8 SLC22A7 ZNF765 BLMH ADAMTS10 CRISPLD1 LOXL4 ANK3 MAPRE1 HECW1 DIP2C CPEB3 RAB30 ANKRD13B IFI30 OTULIN TIAM1 SLC26A11 STAG2 ERBIN LOXL2 ZNF658 SAMTOR PKNOX2 MAT2A MAFB RREB1 KIF26B MBTD1 VASH2 ISL1 FGD4 HLF PI15 MACROH2A2 ENTPD7 SCML2 TSC22D3 TAF11 SLC4A8 SPTY2D1 HEY2 CCN4 COL9A1 EML5 AKT3 PRKRA GARRE1 DTX4 POLR2G CCNYL1 RBBP9 GNA13 PCDHAC2

Column: 41598_2018_19581_MOESM3_ESM.xlsx-Sheet1-hsa-mir-29b-3p
Caption: Supplementary File_Excel table 2
Genes (633): RIC1 SIRT1 ZNF577 BCCIP CLTC RGPD6 TSC22D3 PLEKHA1 IL33R KLHDC3 CNR1 MAFG PCDHAC1 PDHX GPR37 MMP8 RTL6 BLMH MRPL17 RNF138 NANOS1 RIC3 TRIM16 KIRREL1 ID1 EPHB3 PPM1E NPAS3 SGCB HIF3A MAP2K4 NAV3 IMPDH1 XDH DCUN1D4 RAD1 ARRDC4 RAB30 ELOVL4 SCML2 CHSY1 RGS1 SGK1 STX16 CALM3 CSNK1G1 CCDC81 CDK2 DNAJB7 CRISPLD1 SPTAN1 TXNDC16 PPP4R3B PRLHR CNOT8 FZD4 SNIP1 RNF19A COL1A2 MORF4L1 MLLT11 GNS PPP1R15B UBTD2 TLL1 GRIP1 WARS1 FBXW7 FGD2 MAFB NMI CLCN5 YPEL2 PSME4 RIOK3 ZBTB5 ELN FAM13B MEST COL4A6 DCP2 SETDB1 CEACAM1 BKGD SPAST SETD5 PPP1R3D CCDC7 COL1A1 ETV4 PALM BACH2 DGKH OSBPL11 PAIP2 YBX3 PXDN LSM11 HBP1 BMF SLC5A8 TSPAN14 GRIA3 PPT1 USP29 DIO2 IFNG DAAM2 SERPINB9 ARHGAP19 MUC7 HSPG2 COL9A1 LAMC2 ZKSCAN7 FBXW9 PDIK1L PTEN MXD1 BRINP2 XKR6 GLIS3 ACVR2A CDCA4 PPP1R13B PSMD7 SLITRK1 MECR ATP2B4 GTF3C1 ANKRD49 CA2 AP4E1 ANKRD13B NKRF DBT CENPK COL5A3 DDX3X TGDS TMEFF1 DIP2C DYM SAMTOR HMGCS1 BIRC2 DAG1 OSBPL6 PKNOX2 SEMA4D PSD2 OXR1 ATAD2B RNF39 COL4A3 NEGR1 USP34 TBC1D7 RIT1 RND3 KMT5B ZKSCAN4 COL5A1 TP53INP1 AKT2 SENP1 MAT2A COL24A1 SNX4 HAS3 ZNF28 FMO1 TAF11 RTKN2 ZDHHC5 RAB31 MINAR1 CASP7 TCL1A HNRNPUL1 ABCB6 PIK3R3 ANKRD13C PRKAB2 CCNYL1 TMEM65 SMPD3 FNDC5 TDG COL4A4 TNFRSF1A SLC30A3 KCTD1 COX7A2L ERP44 MBTD1 PALM2AKAP2 BCL11B JPT1 EIF2S2 POLR2G PLSCR3 KIF26B NQO2 SYPL2 PPARGC1A ARSF SIDT1 RPS15A GJC1 SPRY1 COL21A1 MFAP2 MLF1 PRKCI XKR7 ZFP36L1 VASH1 QKI MEGF6 ABCE1 ZNF609 SLC6A14 ICOS KIF24 AP1G1 SNX24 NRBP1 PCDHA4 YWHAE DENND6A PCDHA2 ATRN AHR COL3A1 BRWD3 WDR41 ADAMTS7 KIAA1549 RNASEL CLK2 IFI30 TET2 PRKRA CDC7 AP3M1 ZNF765 PAN2 FSTL1 VEGFA PSMF1 PXYLP1 PCDH17 RNF13 SHPRH GARRE1 RYBP GMFB PITPNM2 PCDHAC2 GPI RGS16 RARB PCGF3 PLXNA1 CORT NKTR IREB2 TAF5 SMS OTUD4 GPATCH3 ARRDC3 GSTA4 WDFY1 MAPRE1 CAMK1D ZNF396 SMTNL2 TET3 EXOSC10 BCORL1 SEC11A KBTBD8 LAMC1 DTX4 FOS HBEGF ARK2C COMMD2 SCHIP1 ZNF519 HS3ST3B1 PROM1 DEDD CNOT12 PURA CSPG4 PCDHA11 MCL1 SLC25A22 ANK3 PHC1 ADAMTS6 NFAT5 CAMK2G WHR1 METAP2 PPIF CDC42 MIER3 TRIB2 ASPH MYCN FAM241A GAB1 SNX11 SOX12 INSIG1 PPP2CA WDR26 SCAMP5 AACS G6PC1 ZKSCAN3 ULBP2 AMER1 RCC2 RLF NFIA FRAS1 ZNF468 ARL4A SHROOM2 HTATIP2 COL2A1 RFXAP DUSP2 KPNB1 ROBO1 PDGFC C10orf67 PARG KLHL8 DHRS2 JMY CLDN1 TM4SF20 TRAF4 PIK3R1 EML4 STC1 TTC14 ATP2B1 OTULIN PIAS4 SH3BP5L COL11A1 AEN SLC31A1 PCDHA6 ZNF282 GID8 HORMAD1 BAHD1 TUBB2A SS18L1 CTDSPL2 ADAMTS18 AVPR1B GCSH ARNT IGF1 TPM1 DNMT3A USP6NL TMPRSS3 ZHX1 ZCCHC17 MTMR4 CREG1 PURG DIP2B SLC16A14 ZNF346 MAPRE2 TUBB2B ENPP2 CHFR AKT3 SH3PXD2A NAP1L3 FRAT2 DGKD DNMT3B ZNF37A LAMA2 AICDA CLEC7A EMSY MED12L UBTF CPEB3 JARID2 SLC36A1 COL5A2 SESTD1 RMND5A ANGEL2 NAPB MEX3B KMT5C CD40 PEX5 UMPS SH3GLB1 ZFYVE26 SP1 SVEP1 DYNLT1 SMARCC1 PTX3 CRMP1 TNFRSF9 RNF152 SLC26A11 MORF4L2 CCNJ HOXA10 BACE1 KREMEN2 NSD1 ZNF382 AMOT CREM RFLNB DMRTB1 SNRK POGLUT2 TFEB CAPN6 FIGN TRIM63 WASF1 WDR33 ARVCF DOK4 TTC9 LRCH1 ZFP91 PCDHA10 BCL11A NRSN1 MGAT4A GPAM PHETA2 LENG9 ATP1B1 GPATCH2 COL4A5 NUP160 ADAMTS10 PLP1 NCOA4 MAPKBP1 TET1 NAT1 SERBP1 NFIB ING3 CX3CL1 ADAMTS19 SLC22A7 TLCD3B ZNF791 LOXL2 SLC39A9 CDC42BPA PGAP1 CPNE8 LOXL4 TRIM9 ISL1 CPM ZBTB40 COL6A3 INPPL1 HTR7 KLF4 PCDHA13 WFDC3 FCRLA XPO4 HMCN1 TMEM169 TIMM8B NUDT11 USP42 SGMS2 LPL NEXMIF RAP1GDS1 REV3L ZFX CEP68 NUDCD1 NAV2 EML5 CUEDC1 CTNNBIP1 CPS1 USP37 ADAM12 LGALS8 CCND2 ZSCAN25 ERBIN COL15A1 ATP5MC1 NDST1 ELF2 SLC9C1 BIRC6 GPX7 HLF DNAJB11 RAB14 TBX21 LRP6 KCTD15 MFAP3 STAG2 TBCEL TMEM132A UBTD1 HMGN3 DNM3 DLG2 TFAP2C HNF4G NREP ADAMTS17 ABI1 AUNIP ARHGEF19 DICER1 USF3 CTNND1 NR3C1 ZNF614 HELZ MYL6 FOXJ2 SERTAD4 FAM3C XKR4 SLC16A1 LDLRAD4 LYSMD1 EEFSEC ARSB IL1RAP RCOR1 PI15 DDX3Y MACROH2A2 BRWD1 FERMT2 NASP SAMD13 MIDEAS NAV1 COL4A2 HEY2 AKAP13 UNC13B ZBTB34 FBN1 STX17 HMGCR P3H1 EIF4E2 MATCAP2 COL4A1 GAS7 CTPS1 TRIM37 DUSP22 CLEC2D ADAMTS9 CCNI2 PTPRK RNF150 PCDHA12 CEMIP THAP8 BMP1 REDIC1 GSR HAPLN3 SCN3B ST7L PPIC NDUFS6 MRE11 PMP22 CALU ISG20L2 DCX HDAC4 PPM1D IHO1 HMGCS2 COL7A1 TFEC ENTPD7 ATG9A WDR18 VPS37C ARF5 CIDEC COL19A1 DDX46 PTP4A1 GABRP FEM1B CEACAM6 TIAM1 TIMCC TMTC3 KCTD5 CCNT2 NID2

Column: 41598_2018_19581_MOESM3_ESM.xlsx-Sheet1-hsa-mir-424-5p
Caption: Supplementary File_Excel table 2
Genes (955): RGPD8 MBD1 TCAIM POLR3F ZDHHC16 RELN CAPZA2 CLCN4 ADGRL2 KRTAP9-3 AMOTL1 SYT3 BTRC IL15 RBM6 GRB10 RIC8A SEMA3D NXPH1 BTG2 SLC7A1 SLC44A1 APLN SIPA1L2 HSPA4L WIF1 CMTM4 KPNA4 KIF1B EXOSC1 FRYL DRD1 VWF NOS1 TSC1 SEMA3A IVNS1ABP IPO9 PLEKHA1 GRM7 PELI2 SLC2A3 PYM1 TMEM87B ESRRA MAP4 HEY2 BLMH CACNA1E CCNT2 SLC41A2 WAPL DCTN4 ITGBL1 HTR2A ARHGAP18 PRTG FSTL4 AXIN2 VSIR PTH TTC21B ITGA2 SALL1 CDS2 CRYM QKI FRMPD1 MXD3 LRIG2 IL3 RBM24 MEOX2 PCDH17 CASR KMT2C RNF125 SON CAPN6 TLK1 PTHLH ESRRG GFAP CDC14B ZC3H11A RBBP6 CHD2 ZBTB46 TRANK1 PDCD6IP KLHDC8B MFN2 DEF8 FBXO21 TEAD1 COMT ITPR1 DCLK1 CTNNBIP1 MYL1 DENND2C TACC1 RNF24 NFRKB POLDIP3 FUBP1 POLD3 SEC24A CAMSAP1 ST7L DEPDC5 HIGD1A SINHCAF PTPN4 TSPAN5 YWHAH FOLR2 MIPOL1 NFS1 LCORL FSD1 CCDC6 WEE1 TAF8 GPAT4 C11orf24 AHCYL2 CKB CNOT6L PPP2R5C N4BP1 KRTAP11-1 VTI1B CYB561A3 NSG1 ZNF449 TAF5 GGA3 USP19 SUPT16H SLC12A2 ZSCAN31 STK38L TRIM66 RASSF5 ZRANB1 POLR3D PURA SKI DDX54 USP6NL PPIL4 BCL7A SMPD1 PTPRD RUNX1T1 ARHGEF9 ANK2 CADM1 CACUL1 KDR MBNL2 SLC4A4 ATG9A CALU MAPK9 ZNF326 DLL1 ANKS1A BSPRY IKBKB ODF2L PPP3CB DENND6A SCN1A ARHGDIA GRAMD2B PEDS1-UBE2V1 EDA SP5 TGFBR3 ZBTB9 RNF217 SERBP1 TFCP2L1 ARFGAP2 RBM12 FOXK1 SHROOM4 CLK4 UNC13A RGPD6 CDK5R1 MAP7 PCDHAC1 PPM1A LRP6 SLC25A22 TGIF2 IRS1 RSBN1 KRTAP9-2 CYLD MLYCD SHROOM3 SORT1 CYP26B1 EXT2 SPTBN2 ADRB2 GTF3C5 ATP13A3 TMEM74B RYBP NFATC3 ADGRL1 KATNB1 MAP3K4 PLSCR4 SDHAF4 RCE1 ZHX1 UBQLNL CUL2 INSR POU2F1 GLRX SRPK1 PIGB CLCN3 ARRDC4 MED11 CDC42 CEP55 STX17 CCND2 NUDCD3 LRIG1 CCND1 UBASH3A SLC9A8 SYPL1 ADAMTS18 NUAK1 PISD SGCD SMURF1 PLPP1 MAP3K3 IST1 DICER1 RREB1 TMEM100 KIF23 ZSWIM3 GIT1 PRKG1 SLC30A8 PBX3 USP14 E2F7 KCNG3 BCL11B PTCD3 RNF213 STC1 CRP ARHGAP12 KLC4 BSND RAB3B FYRD1 PID1 BDNF RAPGEFL1 VPS33B ARNT SYNRG PRDM4 MYB GCC2 FZD4 ZNF609 EPB41L4B GRB7 SH2D2A DLL4 RGPD5 GOLT1B CPD AVEN TLR1 APP EPHA7 REEP1 WWP1 SGK1 HTRA2 TRIM35 RBSN IP6K3 WDR82 DOCK4 MAP2K1 MATCAP2 MYO5A VGLL2 XDH CAB39 WDR47 COBLL1 AMMECR1 PEX13 DCUN1D4 TMEM138 CHORDC1 VIT USP15 IL25 FECH TMEM255A AP1S2 SHOC2 OMG PTPRR DDX3Y GOLGA1 MNT SMAD7 PMP22 ETNK1 HTR4 JPH1 SCN3A B3GAT3 EGLN1 SNRPC DDX3X RNF38 PHKA1 TMEM121B IFNAR1 PRKAR2A SNTB2 USP42 SCOC ST8SIA3 SYDE2 CCNE1 OTX1 FCRL2 ACVR2A VPS26C C2orf42 SLC12A1 SERF2 TBCEL WNK3 OTUD4 SNRNP48 SELENBP1 COL12A1 SIAH1 EPHB4 SVEP1 RAD50 SNX16 CDX2 DIXDC1 WNT7A TMCC1 RASGEF1B RETREG2 SPOCK3 RGMB MOCS1 MN1 SRPRB LATS2 BCAS1 PLEKHA5 RAPH1 UBE2I KY ASB1 ENPP4 BFAR WWC1 NLRX1 EED PPP6C ANKRD46 RRAGA UNC80 CDC25A ASPNAT PPM1D NR4A1 PIP4P1 TK2 NOTCH2 MASP1 MTFR1L OGT PCGF5 CFAP92 CRIM1 LRP2 ZCCHC3 TRAM1 UBN2 DCUN1D1 FNDC3A HPSE2 KCNAB1 RS1 SLC25A35 ATXN7L1 KIF5C LIPE SEMA6D NAPEPLD ARHGAP5 OSBPL3 MLLT6 RNF43 SLITRK1 ELL TNIP2 ARHGAP20 WBP11 FBLN1 EOLA2 GLS2 MED26 PTPN3 PLD1 IARS1 SFTPB PSMD7 KCNJ2 FCHSD1 HOXC8 AFF4 RAB3D FAT4 PILRB HSPA1B NCOR2 RAB40A MYLK HOXA3 KCNN4 PLAG1 ATF6 EXOSC10 UHMK1 EIF2B2 MAPRE1 MYT1L LYST GORASP2 RAP2C LRRC27 PSME3 CLCN5 ABCC5 IFT74 AGO4 SMAD3 ATP1B4 CRKL CDC42SE2 CD40 RUNDC3B ESPN CPEB2 TFAP2C KCTD8 CHEK1 RPP25 NAV1 SNCG NTRK2 BTLA CCDC178 ENTPD7 SALL4 CHAC1 SETD3 RPS6KB1 SMYD5 ANKIB1 BCL2L2 DIAPH1 MPC1 GABARAPL1 SYTL2 GCNT3 PAPPA KALRN AMMECR1L FHL2 PGM2L1 AP2A1 RET PDIK1L OTUB1 KCNC4 RARB YWHAQ ZBTB39 ACSS2 PLXNA2 AKT3 RHOBTB2 TFAP4 TBC1D20 CHRNA5 EYA1 PHF20 ZNF548 DYRK1B CUL3 PXMP4 PCDH9 ASNSD1 JARID2 CCDC88C ESS2 COPS2 PRRG1 AKAP12 VPS4A CD80 KCNC2 WNT3A RSPO1 KBTBD2 NUAK2 TEDDM1 ZNF518B HAS2 CHD7 C1QL3 FKBP1A DNAJC16 ATXN2 TARBP2 M6PR SLC5A3 FGF7 TRIP10 ELAC1 PPIE PLPP3 ARL3 TARBP1 CHD6 PCMT1 ZKSCAN8 SOCS6 FBXW7 GLUD2 VCL CMTM1 CCDC125 ZIC1 RNF144B DYNC1LI2 CNIH3 LAMC1 CIDEB GPATCH8 SYN2 CD163 PLPP6 LRRC7 TBC1D19 ENAH RAB4B FKBP1B JCAD GADD45G LY9 PSAT1 ATP2B2 GNA12 MTMR4 SAV1 CASZ1 SYNJ1 SMAD5 RGS3 NRBP1 ABCF2 HTR2C STIM1 MIGA1 VAPB STK33 COL24A1 PHF19 HSPG2 AP1S3 BSDC1 ATP2B3 TRIM2 MAFK CNIH2 GALNT7 PDIA6 ACSL5 NSD2 MGAT4A AMER1 RPS6KA3 PIM1 SH3BGRL2 SLC6A4 SLC4A7 ACOX3 RNF111 FNDC3B WSB1 ADGRA2 ADAMTS5 CDC23 ADAMTSL1 PLA2G15 CLDN12 ZNF267 HELZ SPAG7 TMEM135 TAF15 ATP4B PURB CCND3 DPY19L4 ZNF750 ACTR2 CLDN2 GABPA SRP72 TBPL1 DNAJC27 RNF138 CTDSPL RECK RFK LSM11 EVI5 ETV1 KRTAP9-8 UBE4B ONECUT2 RSPO3 LMTK1 WDTC1 THAP2 CCDC28A CD2AP EMX1 CACNA2D4 PTCH1 PPP1R11 SUCO PAQR3 VTI1A NLGN1 STXBP3 CC2D1B STXBP5 CNNM2 CLOCK CD28 DMTF1 UBE2Q1 IPPK CDC14A FASN MRPS2 CTDSP2 CCDC47 NRP2 FGFR2 CBX4 USP25 EFCAB5 GPR63 SLC9A6 MINDY2 WIPI2 SLC20A2 DVL1 MGA NSMF ZHX3 ABL2 EZH1 LRCH1 ABCF1 SATB2 MAN2A2 FLT3 MAMSTR TTC14 TBC1D2B SH3GL2 G0S2 TCF3 TTPAL TLE4 MKNK1 SEH1L MYO5B FGFR1 ZNRF2 TBL1XR1 KLHL40 GALNT1 POU4F2 LRRN3 LRRFIP2 CFAP45 UBR3 HCN1 GLUD1 ABI2 PANK1 FGF2 TM4SF1 AREL1 RIC1 TASP1 EIF4B B4GALT1 ANO3 ZKSCAN1 ACAD9 BACH2 HEPHL1 PFKFB4 MTMR3 ACSBG2 SLC13A1 CST6 CSPG5 YTHDC1 NOL3 SLC11A2 AEBP2 TNRC6B HMBOX1 RAB11FIP2 MYRIP CARM1 DNAJB4 USP9X AQP11 TGIF2LY ZBTB10 IGF2R DENND4A GBA1 PDCD4 CSMD1 CSDE1 CERT1 ITIH1 FMNL1 RUBCN DHDDS SUSD6 MPDZ DACH1 NECTIN1 KLHL18 OOEP KCTD1 CDC37L1 ZFHX4 SSU72 SLC25A2 TENM2 ZDHHC23 MTMR11 SLC39A10 PIP4P2 RAB10 C11orf42 PLCD1 EIF3A PLPBP RAD23B TMEM143 ATP10B IL10RA IHH SLC36A1 GHR EXOC5 GRB2 TFAP2E IP6K1 SIDT2 SSRP1 VAMP1 TLL1 ZMYM2 CBX2 PIK3R1 IRS2 ARPP21 IRAK2 PHF20L1 ZNRF3 TPM3 SLC1A2 DOLPP1 MMP3 CCNQ NWD1 GALNT13 TTC1 NCOA4 SGCA SFT2D3 SMARCD2 HOXA10 WFDC5 SLC25A12 TYRO3 SSR1 XPO7 LRP1B PROK2 STX1A EPB41L1 CDV3 NCKIPSD SCN8A TAB3 SESN1 LMOD1 TMEM87A AGO1 POU3F2 MIB1 STOX2 E2F3 RAB9A POLE4 FRS2 POU6F1 OIP5 SIRT4 AMOT CYFIP1 CYGB BAG5 SPRY3 DZIP1 CCNJL PRKAB2 MRRF USP3 LUZP1 ATP7A RGS22 CNTN3 ITGA10 KDSR RTF1 TFAP2D CAMKV ZCCHC2 ACP2 ZBTB34 ZC3H12C KIF5A ZNF622 FAM174B CDCA4 MAP3K9 SYS1 RHPN2 RNF10 SPRED1 UBE2V1 FAM91A1 UBE4A BORCS6 NIN SCARB1 ALKBH3 CNTNAP1 SLC22A17 PDE3B SLC13A3 TMEM215 CLU MPL TBC1D9 PDLIM5 PNPLA6 ACOX1 GLT1D1 NUP50 SYT4 ZNF532 IPO7 CASK SLC7A2 ABCG4 ATP6V1B2 C1orf21 ZC3H13 SPRYD3 FUT3 RPP14 THYN1 BTAF1 SRPRA ZNF654 ATXN7L3 COP1 NOB1 DYNC1I1 KCNK1 SOS2 ATXN7L2 AGPAT3 GNAI3 WASL TPD52L3 ADAMTS3 TRPC1 FAM120C PAG1 BACE1 LAMP2 PAFAH1B1 KIF21A CD164 MMD SUZ12 YAP1 CLUH DEDD FAM81A ASH1L PHACTR2 PTPRM

Column: 41598_2018_19581_MOESM3_ESM.xlsx-Sheet1-hsa-mir-451a
Caption: Supplementary File_Excel table 2
Genes (43): MINDY2 TTN ZIC3 CDKN2B EREG NSMAF CDKN2D WDFY2 GADL1 EVL POU3F2 FAM91A1 RPL13 ARHGEF3 CPD TASOR2 USP46 DDX3Y GDI1 OSR1 TBC1D9B VSX1 LENG8 ZNF644 CTNNBIP1 AEBP2 CAB39 SETD5 FNTA SEC23IP EGLN3 EMSY SAMD4B SMARCA2 GRSF1 ATF2 IL6R GALK2 YTHDF2 PRICKLE2 CXCL16 TSC1 SPC25

Column: 41598_2018_19581_MOESM3_ESM.xlsx-Sheet1-hsa-mir-630
Caption: Supplementary File_Excel table 2
Genes (373): GPR158 ANK3 SPOP ZC3H7A RERE ZNF711 SENP3 PRAMEF9 PDGFRA PSME4 BLMH PDE3B MAOB GPR4 WASHC4 FLRT2 URI1 RBM4 SAMD13 SLC30A5 RNF180 CCN1 PID1 ZNF140 SMIM43 YAP1 WDR33 ZNF585B BRPF3 TM7SF3 ANKDD1A AKAP10 ANKRD40 EMC8 ZNF793 VSIG1 NPY2R CSGALNACT2 RNF169 APBA2 ARHGAP24 ZNF75D NDST3 YME1L1 HNMT JAG1 NEK2 TNPO1 TOB2 DGAT2L6 SNX16 QKI TMEM60 SUB1 ARL8B UBL3 UTY PSIP1 SPHKAP UCHL5 LRCH2 ARL5A SET MOCS3 ST8SIA4 CDC14A EZH2 NPNT AP3B1 COX7A2L TMEM26 NKTR RNF135 PCDH9 SPRYD4 CHD9 TOMM7 TLK2 SERPINA7 ACVR2A GATA4 MAP3K2 MAP4K3 MIER3 KRT83 LYPD6 CADPS GYPE IFT54 KDR LMBR1 ACBD5 GEMIN5 BACE1 CA11 TDRKH MEF2D NUDT15 TMED7 DIXDC1 EHBP1 YTHDF1 PRAMEF4 COQ10B CNOT4 PON1 ZNF100 RNF111 SELE IFRD1 FUT8 MFAP3L ITPRID1 ATP1A1 ENPP4 NMNAT1 PELI1 PLD6 NCOA7 ZNF770 SLC38A1 SMNDC1 GALNT1 THSD7B BDP1 ZNF208 RBMX ERO1B TDO2 CAPZA1 ANGPT1 RPS6KA3 MAP3K14 DIPK2A IPO13 ARMC8 ZBTB41 MYOC SOCS2 PLAA GRIA2 ADHFE1 SERPINB8 NPAS2 IGF2BP1 ZFP1 F3 LRCH1 LRRC8B PPHLN1 USP34 KCND2 SAMD12 EFCAB5 SPIDR PLA2G7 LMO3 KLHL3 ZDHHC21 ANKHD1 GALNT3 LYRM2 SOD2 GHITM GNB1 CRIPTO PI4K2B WDR72 COMMD10 RGS5 MCF2 RHD OLAH THAP9 BTLA CD109 SSR1 ZNF763 WWC2 ST3GAL6 TMEM184B ALDOB NPAS3 NCBP1 ABHD17B NWD1 MAN1A2 E2F3 DOCK8 TCP11L1 ETS1 PRKCI ODF2L YIPF6 ARPP19 ZNF160 CSTF3 CD200 ZNF354A TMEM156 PTPRC RNF141 KCNG3 SH3BGR FBXO30 ADNP2 BBS9 GPR82 INHBB PHTF2 RASEF ZNF431 MED14 CDC7 ATP11C RXFP1 EP300 IDS KBTBD2 GABPB2 KPNA4 ZBTB35 CEP350 MC2R ELAVL2 FHDC1 SCD THAP2 FEM1C AKAP11 IRAK1BP1 TGFBR2 SALL3 HINT3 ZNF451 KCNK1 PAWR TRAPPC4 UBQLN2 PAK5 PRDM13 ALDH5A1 PHF20L1 TSPAN2 CFL2 TTLL6 GPX8 ESRRG CLEC4E STXBP5 CCDC77 TP53RK ZRANB1 H3-3B ZMAT3 RASAL2 CDH2 FNIP2 KIF3B SLC2A13 OMD GNA13 SH3TC2 ZNF536 SRI NHS PLEKHG7 TMEM170A TRMT10A DOCK5 KATNAL1 RAD1 ZNF397 CLTRN DIP2B ZDHHC2 STAG2 IGF1R SCD5 AGO2 TMEM165 MFSD11 NAB1 PRAMEF5 LNX1 OXR1 PLCB1 NBPF4 CEACAM5 SLMAP B4GALT4 ZNF148 ITGAV CDKAL1 LYZ ZNF398 ABCC2 UPP2 PCLO VIM TTLL11 SLC23A2 MIA3 PIGK CGGBP1 SLC2A4 UPF1 OGN CCNE2 VTCN1 SECISBP2 TFG CYP51A1 BCL11A FOXJ2 PTGER3 CPEB4 ZNF605 COMMD8 CRISP3 GRIN2A ONECUT2 QSER1 CPS1 RNF11 ZC3HAV1L ZBTB4 MED13L LRRC1 SSPN NANOS1 MAGEE1 F8 HMGCR PHC3 FRS2 RSBN1 LRP6 SLC16A6 ZNF480 WIF1 ZC3H7B ARL6 PARP3 LRIG3 EZR TBC1D32 ARID1B HEATR3 AIG1 NDUFA5 THRAP3 ESCO1 SLITRK3 SASS6 FBXO47 EXO1 PPM1A CCNJ KALRN PTPN22 ATG2B TMEM135 SLCO4C1 ANKRD30A TFAP2B ZNF212 ZNF507 CKAP2 ENPP5 RAC1 UVRAG RNF38
